Paper: PMC12472249
Source: Rummagene, which extracts columns of genes from supplementary tables. Genes are given as human symbols even where the study used another organism, and not in the table's order.

Column: microorganisms-13-02176.nxml-Table_3-TLRs
Genes (5): TLR2 TLR3 TLR4 TLR7 TLR9

Column: microorganisms-13-02176.nxml-Table_4-Targeted_PRR
Genes (6): STING1 TLR2 TLR3 TLR4 TLR7 TLR9
